Paper: PMC5876082
Gene lists read by software from the paper's tables and supplementary files (Rummagene). Names were converted to human gene symbols, whatever the organism studied; row order is not kept.

Column: NIHMS922308-supplement-4.xlsx-Sheet1-Unnamed_4
Caption: Metabochip-wide significance level of p<2.5×10−7, correcting for approximately 200,000 SNPs on the Metabochip array (**S4 Table**)
Genes (12): ADCY3, CAST, CDKAL1, GIPR, IGF2BP2, KCNQ1, METAP1D, NT5C2, NUDT3, OLFM4, SLC39A8, TCF7L2

Column: NIHMS922308-supplement-3.xlsx-Sheet1-Unnamed_4
Caption: approximate Bonferroni multiple testing correction for the average 866 SNPs at each BMI locus (**S3 Table**)
Genes (14): BDNF, CADM2, CERT1, ETV5, FAIM2, FTO, GPRC5B, IQCH, MC4R, MTCH2, SEC16B, SH2B1, TMEM18, TRIM66
